Paper: PMC5624941
Source: Rummagene, which extracts columns of genes from supplementary tables. Genes are given as human symbols even where the study used another organism, and not in the table's order.

Column: 41598_2017_Article_12082.nxml--CTD_Gene_Symbol
Caption: nNOS showed a very low PS, low hit rate, and low colour scores (Table **5**)  3D chemocentric prediction result of compound 10 against NOS, TNF-α, and Cathepsin DaTNF-αnNOSeNOSiNOSCPSD
Genes (11): PYGB, CHRNA1, ICMT, SLC5A2, ESR1, F10, LTA4H, HTR4, GRM2, MAOA, PPARA

Column: 41598_2017_12082_MOESM2_ESM.xlsx-Table1-GeneSymbol
Caption: Supplementary Tables
Genes (41): PYGB, HNMT, F10, LTA4H, HDAC11, MAOA, HDAC9, HRH1, PPARG, SLC5A2, CAPN2, CHRNA3, HRH3, CHRNA5, HTR4, PPARA, HDAC6, HDAC2, HDAC10, HDAC7, HDAC8, HDAC3, EPHX1, GRM2, CHRNA7, HDAC4, CHRNA2, CHRNA9, HRH2, CHRNA6, CHRNA10, EPHX2, PPARGC1A, HRH4, HDAC5, HDAC1, CHRNA4, CHRNA1, PPARD, NQO1, PPARGC1B

Column: 41598_2017_12082_MOESM2_ESM.xlsx-Table2-Target_Gene_Symbol
Caption: Supplementary Tables
Genes (264): INSR, EDNRB, MAPK11, BACE1, BRAF, CYP19A1, HSD17B3, KDM4E, BCHE, FKBP1A, PPARG, HCRTR1, ACP1, ATM, PIK3CA, CYP51A1, CDC7, HTR1E, BCL2L1, TACR1, PRSS1, SLC27A4, PRKCA, CYP26A1, TOP2A, LIPA, OPRL1, HDAC8, GABBR1, VDR, DRD4, PDE3A, HTR2B, LIMK1, CETP, HTR2A, DRD1, F2, FNTA, UTS2, GRIA1, GCGR, PDE4A, AKR1B1, CYP1A2, CHRM3, F10, METAP2, SOAT1, MPI, MAPK3, ADORA3, HDAC6, DUSP3, HDAC4, P2RX7, CYP3A4, GABRA1, HTT, ABCB1, DHODH, PIN1, GAPDH, NPSR1, MAOB, MTNR1A, AVPR1A, PRKCQ, FABP4, PLA2G1B, MMP3, HTR6, HRH1, ROS1, CHRNA4, GBA1, SMPD1, PGR, PTGER1, PLA2G2A, THRB, MCL1, TF, CNR1, KIF11, ZHX2, HTR1A, KCNA3, EDNRA, FNTB, GCKR, CASR, MTOR, HRH2, CNR2, KDR, CYP17A1, OPRK1, ADRA1A, SLC6A9, PRKACA, MLYCD, MIF, ADORA1, CCN1, CYP11B1, PRKDC, HRH3, GHSR, MT-CO1, TERT, HMGCR, ALB, ERBB2, DRD2, MMP2, NQO2, POLH, MMP9, NR5A2, VCP, NPY1R, ESRRA, ELANE, ESR1, RET, FLT3, MCHR1, SMAD3, PDE4D, TTR, CASP1, PTAFR, CACNA1C, NOS1, ALPG, PTH1R, AKT2, MAPK1, MT-CO2, CHRM5, ANPEP, ESR2, MBNL1, OPRD1, HSP90AA1, PIM1, ADAM17, SIGMAR1, TRPV1, BACE2, GPBAR1, DHFR, CBX1, FUCA1, EGFR, MMP8, CYP2C9, MAP2K2, TBXAS1, MAPT, CCNE2, TOP1, NR1H3, HTR4, CHRM1, GSK3B, TDP1, GRM5, MAPKAPK2, POLB, TNNC1, GCK, GLA, CHRM2, SCN9A, GABRG2, FGFR1, FLT1, AR, EPHX2, GSK3A, CTSK, TRHR, NAT1, NR1I2, RELA, PTPN1, TGFBR1, TBXA2R, MAOA, S1PR2, PDE5A, NQO1, TP53, CXCR2, SCN5A, SRD5A1, TYR, MAP2K1, RARA, PTGDR2, KDM4A, GRM1, ERG, ACP3, TNF, OXTR, CSNK2A1, HRH4, POLI, RUNX1, GRM3, CES1, ACHE, CYP2C19, CCR2, FEN1, KCND3, F12, PKM, NFKB1, ADRA2A, APH1B, SLC6A3, PPP1CA, CHRNA7, ALOX15, CACNA1H, KCNA5, LMNA, NPY5R, HSD17B10, UTS2R, BDKRB2, MMP13, ADRB2, CDK2, NFE2L2, CHUK, MC4R, CYP2D6, CHRNB1, PDE4B, JAK2, REN, LCK, CA2, AKT1, MAPK10, DPP4, ALOX15B, CTSD, ABCC9, NR3C2, KAT2A, EHMT2, GAA, MAPK8, TSHR, AGTR1, THRA, ALOX5, KMT2A
